Gene lists read by software from the paper's tables and supplementary files (Rummagene). Names were converted to human gene symbols, whatever the organism studied; row order is not kept.

Genes (56): RORC NSD2 PTPRF MDM4 STK33 POLB MDM2 PTPN2 DRD1 RELA HTR1A CHRM4 TP53 RHO FOSB HTR2A CYP19A1 BRCA1 PPARA HDAC6 NFKB1 STAT3 RGS4 PTPN1 CHRM1 AKR1B1 MITF CTSD F3 AKR1B10 DRD4 GSK3B TDP1 PTPN6 AGTR2 MYC HDAC5 DRD2 HDAC4 NFKBIA MAPK3 HSD11B1 HDAC3 DRD5 ATXN2 IDH1 IL1B ID4 PREPL ACP1 DDIT3 HDAC1 BARD1 DRD3 MAPK1 FASN
Column: 8474867.f1.docx-0-Symbol
Caption: Table S1: human target proteins of HGT  Click here for additional data file

Paper: PMC5996447
